Source: Rummagene, which extracts columns of genes from supplementary tables. Genes are given as human symbols even where the study used another organism, and not in the table's order.

Genes (10): CDK4 GAPDH CYP19A1 CYP11A1 CASP3 CASP8 CCND1 PGR HSD17B4 CCND2
Column: animals-12-02704.nxml--Gene
Caption: at 4 °C, and the antibodies used in Western blot experiments are listed in **Table 2**  Primary antibodies used in Western blot experimentsCASP3BaxCCND2CYP11A1CYP19A1StARGAPDHβ–Actin

Genes (5): CASP3 GAPDH CYP11A1 CYP19A1 CCND2
Column: animals-12-02704.nxml--Antibody
Caption: at 4 °C, and the antibodies used in Western blot experiments are listed in **Table 2**  Primary antibodies used in Western blot experimentsCASP3BaxCCND2CYP11A1CYP19A1StARGAPDHβ–Actin

Paper: PMC9558511
